Paper: PMC3349763
Gene lists read by software from the paper's tables and supplementary files (Rummagene). Names were converted to human gene symbols, whatever the organism studied; row order is not kept.

Column: v1.xml-Table_2-Symbol
Genes (35): ABCB4, ACAT2, ACTR2, ARG1, C5orf15, CAST, CCN1, CCND1, CLDN1, DUSP6, F13B, FADS1, FNDC3A, HLA-A, HLA-G, HRG, IBTK, IL32, ITIH2, KLHL29, LAMP2, MFAP4, MGAT2, PAH, PPA1, PPIP5K2, RAB5IF, RTN4, S100A6, SC5D, SLCO1B3, TBXA2R, TM4SF4, TRIM22, UBE2E3
